Paper: PMC12731126
Gene lists read by software from the paper's tables and supplementary files (Rummagene). Names were converted to human gene symbols, whatever the organism studied; row order is not kept.

Column: biomedicines-13-02873.nxml-Table_5-DUB
Genes (7): USP13, USP7, USP18, CYLD, TNFAIP3, USP14, USP22
